Paper: PMC11655728 (part 2 of 2)
Source: Rummagene, which extracts columns of genes from supplementary tables. Genes are given as human symbols even where the study used another organism, and not in the table's order.

Column: 12672_2024_1562_MOESM2_ESM.xlsx-Sheet1-Hs_NSC_Huang
Genes (51): ADAMTS3, AMER2, ANK2, AQP4, ARX, ASCL1, ATP1A2, COLGALT2, CPE, CSPG5, CTNND2, DCX, DNER, EDNRB, ETV1, FABP7, FAM107A, FAT3, FOXG1, GAD1, GAP43, GAS1, GPM6A, GPM6B, GRIA2, HS6ST2, IGDCC4, ITGB8, LHX2, LRRC3B, LRRN1, MAP2, MEGF10, NRXN1, PAX6, PTN, PTPRZ1, RFX4, SALL1, SEMA6D, SLC10A4, SLC1A2, SLC1A3, SOX11, SOX2, SOX9, SP8, SPARCL1, ST6GALNAC5, TNC, ZIC1

Column: 12672_2024_1562_MOESM2_ESM.xlsx-Sheet1-Hs_SC_Palmer
Genes (175): ABCG1, ACTRT3, ADH5, AFTPH, ALX1, APLP1, ARHGDIB, ARMC9, ARMCX2, ARRB2, ASCC3, ATP11C, BBS9, BCAT1, BCKDHB, BMPR1A, BOD1, BUB1B, C14orf119, CCDC90B, CCL26, CCNA2, CCNB1, CCNG1, CCR1, CD53, CDC123, CDC25A, CDH6, CENPE, CENPH, CENPI, CHEK2, CMBL, CPSF3, CTSH, CTSS, DACT1, DCUN1D5, DDX1, DEPDC1B, DHX15, DIAPH3, DIMT1, DLGAP5, DNMT3B, DPH3, DTD1, EIF2AK4, EIF2B3, ERCC2, FANCB, FBXO22, FGF2, FST, FYB1, FZD2, GBE1, GDF3, GIMAP1, GIMAP5, GIMAP6, GIMAP7, GIMAP8, GNL2, GPX8, H4C3, HAS2, HAT1, HAUS1, HAUS6, HDAC2, HDX, HESX1, HLA-DMB, HLA-DPA1, HLA-DQA1, HLA-DRB5, HMGA2, HTR7, IARS1, ICMT, IGF2BP1, IL10RA, INHBE, IPO5, JUNB, KIF11, KIF20A, KIF23, KIF7, KMT2C, LIN28B, MCM10, MCM4, MCM6, MED20, MIS18A, MLLT6, MMADHC, MRPL3, MS4A7, MSH2, MSH6, MTHFD1L, MTHFD2, MTREX, MXI1, MYCN, NDC80, NMNAT2, NPR3, NREP, NUSAP1, ORC1, OSTC, PAICS, PDE4C, PDHB, PECAM1, PFAS, PILRB, PLAA, PLRG1, POGLUT2, POLE2, PRIM1, PTPRC, PUM3, RAB3B, RAD1, RARS1, RARS2, RCSD1, RGCC, RIOK2, ROR1, RPF2, RRAS2, RSAD2, RTRAF, SAMM50, SAT1, SEC11A, SIRAL1, SKP2, SLC24A1, SLC25A3, SMARCC2, SMIM20, SNRPD3, SNX8, SOHLH2, SPDL1, TARDBP, TBC1D16, TBCE, TET1, TEX10, TM2D2, TMEM273, TNFSF10, TRIM24, TRNT1, TRPC4, TSHZ2, UBE2K, UBXN2A, UGGT2, UTP6, XPOT, XRCC5, XXYLT1, ZBTB20, ZKSCAN7

Column: 12672_2024_1562_MOESM2_ESM.xlsx-Sheet1-Hs_SC_Shats
Genes (78): ASPM, ATAD2, BIRC5, BUB1, BUB1B, CCNA2, CCNB1, CCNB2, CDC20, CDC7, CDKN3, CENPA, CENPF, CENPU, CEP55, CKS1B, CKS2, DBF4, DLGAP5, DSCC1, ECT2, ESPL1, FBXO5, FEN1, FOXM1, GPSM2, GTPBP4, HMGB2, HMMR, ISG20L2, KIF11, KIF14, KIF15, KIF20A, KIF23, KIF2C, KIF4A, MAD2L1, MCAM, MCM4, MCM6, MELK, MIS18A, MSH2, MTIF2, NCAPG, NCAPH, NEK2, NUSAP1, OIP5, PAICS, PBK, PCLAF, PDSS1, PRC1, PTTG1, RACGAP1, RAD51, RAD51AP1, RCC1, RFC4, RRM2, SKP2, SMC2, SMC4, SNRPA1, SPDL1, STMN1, TALDO1, TBC1D31, TOP2A, TPX2, TRIP13, TTC13, TTK, UBE2C, UCK2, ZWINT

Column: 12672_2024_1562_MOESM2_ESM.xlsx-Sheet1-Hs_iPSC_Shats
Genes (78): AASS, ACAA2, ALDH3B1, AMT, AP1M2, ARFGEF1, ATP6V0E1, ATP6V1D, BMPR1A, CCNB1IP1, CDO1, CELF1, CLN5, CNTNAP2, COBL, CRABP1, CRIM1, CRIPTO, CRKL, CTSV, CXADR, CYP26A1, DAPK1, DCP2, DNMT3B, EPCAM, FGFR2, FKBP1B, FRAT2, GCH1, GLDC, GPM6B, H3-3A, HEY2, HFE, HSD17B4, IDO1, JARID2, KIF5C, LCK, LEFTY2, LIN28A, LPP, MAP7, MBD2, MRS2, MSH6, MYCN, NANOG, NUP210, OVOL2, PELI1, PHC1, PIPOX, PODXL, POU5F1, PPM1E, PPP1R16B, PRNP, PSIP1, RAB25, RABGAP1L, RND2, RNF44, RNMT, RXYLT1, SALL2, SCNN1A, SEMG1, SEPHS1, SMPDL3B, SOX2, TERF1, TNNI3, TOX3, TRIM24, TXNRD1, UGT8

Column: 12672_2024_1562_MOESM2_ESM.xlsx-Sheet1-Hs_ESC_NANOG_targets_Boyer
Genes (966): AASDH, ABCB7, ABCF2, ABHD11, ABHD2, ABRACL, ACADM, ACAT2, ACO2, ACOT8, ACSL4, ACTMAP, ACTR1A, ACTR1B, ADAR, ADD3, ADO, AHSA1, AJUBA, AK3, AKIRIN1, AKIRIN2, ALCAM, ALG9, ALKBH1, ALKBH7, AMIGO2, AMOTL1, ANGPT1, ANKMY2, ANKRD1, ANKRD49, ANO8, ANP32A, ANP32B, ANXA1, AP1G1, AP1S2, AP2A1, AP3B1, APEX2, APH1A, APLP2, APOA2, APOB, APOM, AQP2, ARF3, ARF4, ARHGAP1, ARHGAP11A, ARID1B, ARID5B, ARIH1, ARMC6, ARMCX1, ASAH1, ASB1, ASCC2, ASXL1, ATAD2, ATF4, ATG13, ATG4C, ATP11C, ATP5IF1, ATP5PB, ATP6V1A, AURKA, AVL9, AXIN2, B2M, B3GALT4, B4GALT6, BAG5, BAG6, BAMBI, BCAT1, BCKDHA, BCL9, BCL9L, BCLAF1, BLCAP, BMP2, BMP7, BNIP1, BRK1, BSCL2, BUB1B, BUB3, BZW2, C12orf60, C1orf21, C1orf54, C20orf96, CA2, CA4, CAAP1, CABLES1, CACHD1, CACNA1A, CACNA2D2, CALB1, CALD1, CALM2, CALR, CAND1, CAPZA2, CARS2, CASP9, CAV1, CAVIN3, CBX3, CBX5, CCDC12, CCDC174, CCDC93, CCN1, CCN2, CCT6B, CCT7, CDC123, CDC14B, CDC16, CDC42EP4, CDC45, CDC7, CDH1, CDH2, CDK14, CDK16, CDK17, CDK6, CDS2, CDYL, CEBPZ, CELF2, CEP20, CEP95, CEPT1, CER1, CETN3, CFAP298, CFAP36, CFAP68, CFL1, CHCHD5, CHD2, CHST4, CIAO2A, CIBAR1, CISD1, CITED2, CKS2, CLDN6, CLIC1, CLIC4, CLMP, CLN3, CNBP, CNMD, CNN2, CNN3, CNOT8, CNTNAP3, COG7, COL12A1, COL4A5, COL4A6, COL7A1, COMMD3, COMMD7, COPE, COTL1, COX6A1, CPT1A, CRIPTO, CRYZ, CS, CSNK1E, CSTF1, CSTF3, CTSV, CXADR, CYB5B, CYLD, CYP1B1, CYP2R1, CYP2S1, DARS2, DCAF11, DCAF13, DCAKD, DCLRE1C, DCTN5, DCUN1D5, DCX, DDA1, DDIAS, DDX17, DDX18, DDX20, DDX23, DDX39A, DDX41, DDX49, DDX5, DESI2, DHCR7, DHDDS, DHRS3, DHX38, DIDO1, DKK1, DLGAP5, DMXL1, DNAAF9, DNAJB14, DNAJC16, DNAJC2, DNAJC8, DNAJC9, DNM2, DPAGT1, DPH6, DPM1, DPPA4, DPYSL2, DPYSL3, DRAM2, DSCC1, DTNA, DTX2, DUSP12, DUSP6, DVL2, DYM, E2F3, ECPAS, EEF1E1, EEF2, EGLN3, EHBP1, EHD4, EIF2A, EIF2AK3, EIF3D, EIF3F, EIF4B, EIF4ENIF1, EIF4G2, EIPR1, ELL2, ELP6, EMC7, EMC9, ENPP2, ENSA, ENTPD1, EOMES, EPHA1, EPM2AIP1, EPS15L1, ERBB2, ERCC1, ERH, ETNK1, EXD2, EXOC4, EXOSC5, EXOSC9, EXPH5, EXTL2, F11R, FAM124A, FAM131B, FAM20C, FANCA, FANCF, FANCL, FARSA, FAXDC2, FBLN1, FBXL14, FBXO31, FBXW11, FDPS, FEM1A, FEM1C, FERMT1, FEZ1, FGF2, FGFR1, FGFR2, FHIT, FKBP1B, FOXJ2, FOXN3, FOXO1, FOXO3, FRAT2, FUS, FXR1, FXYD5, FZD10, FZD2, FZD7, FZD8, GALK2, GANC, GART, GAS2L1, GATA6, GATAD1, GBF1, GDE1, GDF3, GGA1, GJA1, GLA, GLG1, GLIPR2, GLUD1, GNA13, GNAI1, GNG10, GNG12, GNPTAB, GOLGA4, GOLIM4, GORASP2, GPC4, GPC6, GPN1, GPR108, GRHL2, GRIPAP1, GRK3, GRPEL2, GSK3A, GSPT2, GSTCD, GSTT2, GTF2E1, GTF2H2, GTF3C4, GTPBP1, GTPBP3, GXYLT1, GYPC, H2AC18, H2AC25, H2AJ, H2AX, H2AZ1, H2BC5, H4C3, HAPSTR1, HAS2, HBP1, HCFC1R1, HECTD2, HELLS, HESX1, HEXIM2, HEY2, HHEX, HIGD2A, HLTF, HMBOX1, HMG20A, HMGN4, HNRNPA1, HNRNPA2B1, HNRNPH2, HNRNPUL1, HOXB5, HSD17B12, HSPA4, HSPA5, HSPBAP1, ICMT, ID1, ID2, IDH3A, IER5L, IFI16, IFT27, IFT52, IGDCC4, IGF2BP3, IGFBP2, IGFBP3, IGFLR1, IL1RAPL1, ILF2, ILF3, INF2, ING1, ING4, INO80C, INPP4A, INTS12, IQCK, IRX2, ISCU, ISOC2, ITGB1, IWS1, JADE1, JARID2, JOSD1, JPT1, JUN, JUP, KANK1, KAT6A, KATNB1, KATNBL1, KCNN2, KCTD15, KCTD2, KDELR3, KDM2A, KDM3A, KDR, KHDRBS1, KHSRP, KIAA1143, KIAA1217, KIF15, KIF26A, KIF9, KLF5, KLF7, KLHL18, KLHL4, KLHL5, KNTC1, KPNA3, KRR1, KRT18, LAMA4, LARGE1, LARP7, LARS1, LCMT2, LEFTY1, LEFTY2, LEPROTL1, LHPP, LIN37, LINGO1, LMCD1, LRAT, LRFN3, LRIG3, LRP2, LRP3, LRRC49, LRRN1, LSM3, LSM5, LYPD1, MAN2C1, MAP1LC3B, MAP3K11, MAP3K12, MAPDA, MAPK14, MAPK8, MARVELD2, MAT2B, MBOAT2, MCC, MCTS1, MDH1, MED12, MED23, MED25, MEF2A, METTL8, MICA, MICB, MINDY2, MKKS, MKRN1, MLH1, MLLT10, MMP2, MMP9, MOB3B, MOBP, MORF4L1, MORF4L2, MOV10, MPDZ, MPV17L2, MRAP2, MRE11, MRPL27, MRPL37, MSC, MSH2, MSL3, MTFR2, MTM1, MTMR1, MUS81, MYEF2, MYO3A, MZT2A, NAA30, NAA38, NAALAD2, NADSYN1, NANOG, NAP1L2, NBR1, NCAPD2, NCOR1, NDUFA13, NDUFAF7, NDUFB3, NDUFS2, NEBL, NEDD4L, NEMF, NFAT5, NFE2L3, NFS1, NIF3L1, NIP7, NKTR, NME7, NMT1, NMU, NOC3L, NODAL, NOL6, NOLC1, NOP16, NPAS2, NSD3, NSMCE3, NSUN3, NT5C2, NUCKS1, NUDT5, NUP54, NUSAP1, NVL, OAZ2, OBI1, OBSL1, ODF2L, OGA, OIP5, OLFML3, OR11H2, ORC1, ORC6, OSBPL1A, OSGEP, OSR1, OTUB1, OTUD7B, OXA1L, P4HA1, PALB2, PAPSS2, PARG, PARP8, PBDC1, PBX1, PCBP1, PCLAF, PCNA, PCNX3, PDCL, PDHB, PDPN, PEA15, PERP, PEX1, PEX2, PGAP3, PHF23, PHF8, PHGDH, PHTF2, PICALM, PIGL, PIH1D1, PIK3R2, PIM2, PIP4P1, PIPOX, PITX2, PKIB, PKIG, PKMYT1, PLEKHA3, PLEKHG3, PLIN2, PLPP1, PMEL, PNISR, PNMA1, PODXL, POLL, POLR1A, POLR3D, POLR3G, POU2F1, POU4F1, POU5F1, PPFIBP1, PPIL3, PPP1R16B, PPP1R2, PPP2R1A, PPP2R1B, PPP2R3A, PPP2R3C, PPP2R5C, PRCP, PRDM14, PREPL, PRNP, PRORP, PRPF19, PRPF31, PRPF38A, PRPF39, PRR11, PRSS8, PSEN2, PSENEN, PSMA1, PSMB1, PSMB4, PSMB5, PSMC2, PSMD14, PSMD9, PSME3IP1, PTCD3, PTN, PTPN1, PTPN2, PWP1, R3HDM1, RAB15, RAB17, RAB25, RAB38, RAB3GAP2, RAB5A, RAB5B, RABL3, RAD23A, RAD54B, RAI1, RANBP10, RANGAP1, RAP1A, RARB, RASA1, RASGRF2, RASL11B, RBBP4, RBFOX2, RBM14, RBM22, RBM39, RBM4, RBM7, RBP1, RBPMS, RESF1, REST, RETREG3, RFX1, RGS10, RIC8B, RIF1, RIPK1, RNF121, RNF2, RNF24, RNF25, RNF31, ROMO1, ROR1, RPL17, RPL21, RPL32, RPLP1, RPP25, RPRD1A, RPS13, RPS18, RPS26, RPS27A, RPS3A, RRN3, RRS1, RSPRY1, RSRC2, RUMY2, RUNX1T1, RYR3, S100A11, SALL1, SALL2, SALL3, SARAF, SART3, SASH1, SAT2, SAV1, SC5D, SCAF1, SCAF4, SCG5, SCGB3A2, SCNM1, SCNN1A, SDC4, SEC22B, SEC22C, SEC24A, SECISBP2, SELENOP, SEMA3C, SEMA4F, SENP2, SERINC3, SERP1, SERPINA1, SERPINH1, SET, SF3B1, SF3B5, SFI1, SFRP1, SFRP2, SFT2D3, SGK1, SGK3, SGMS1, SHLD2, SIN3B, SKA2, SKIL, SLAIN2, SLC1A1, SLC30A7, SLC36A4, SLC39A9, SLC40A1, SLC44A1, SLC49A4, SLC7A11, SLC7A5, SLX1B, SMAD3, SMDT1, SMG5, SMIM3, SMIM7, SNRNP70, SNRPA, SNRPE, SNRPN, SNUPN, SNX1, SON, SORBS1, SOX2, SP2, SPAG9, SPARC, SPART, SPIRE2, SPRED1, SPRY1, SRSF4, SS18L2, SSBP2, SSBP3, ST3GAL2, STAT3, STC1, STK11IP, STK36, STRN, STXBP2, SUFU, SUGP2, SULF1, SUMO1, SUPT4H1, SUPT7L, TAF12, TAF4B, TAL1, TALDO1, TARBP2, TBC1D10B, TBCC, TBK1, TBL1X, TBL1XR1, TBP, TCAF1, TCEAL8, TCEANC2, TCERG1, TCF20, TCF7L1, TCF7L2, TDRP, TERF1, TFB2M, TFPT, THAP1, THAP8, THBS2, TIA1, TIAL1, TIAM1, TIMP4, TLCD1, TLE2, TLE3, TMED10, TMEM108, TMEM109, TMEM123, TMEM135, TMEM160, TMEM170A, TMEM205, TMEM208, TMEM245, TMEM259, TMEM43, TMEM59, TMEM60, TMEM63A, TMEM87A, TMSB10, TMT1A, TNC, TNFRSF12A, TNPO1, TNRC6A, TOMM40L, TOP2A, TPX2, TRAF7, TRIM16, TRIM22, TRIM24, TRIP10, TRIP4, TRPC4AP, TSC22D1, TSC22D2, TSPAN6, TTC31, TTF1, TTF2, TUBG1, TXNDC5, TXNRD1, TYW3, UBALD1, UBALD2, UBAP2, UBC, UBE2D3, UBE2S, UBE2T, UBE2W, UBP1, UBQLN4, UBR5, UFD1, UFM1, UIMC1, UNC5D, UQCR10, URM1, USP10, USP16, USP3, USP44, USP7, UTP14A, UXS1, VAPB, VCAN, VCPKMT, VIM, VIPAS39, VLDLR, VOPP1, VPS35, VPS52, VRK2, VRK3, VRTN, VWA5A, WARS1, WBP11, WBP1L, WDCP, WDHD1, WDR20, WDR36, WDR6, WDR62, WDR77, WDR81, WDTC1, WEE1, WWC3, XAB2, YAP1, YJU2, ZC2HC1A, ZCCHC3, ZCRB1, ZEB2, ZFAND6, ZFP36L1, ZFP42, ZIC1, ZIC2, ZIC3, ZIK1, ZNF112, ZNF174, ZNF185, ZNF202, ZNF217, ZNF226, ZNF281, ZNF286A, ZNF300, ZNF331, ZNF398, ZNF473, ZNF516, ZNF521, ZNF551, ZNF664, ZNF684, ZNF701, ZNF770, ZNRF2, ZSCAN10, ZSCAN32

Column: 12672_2024_1562_MOESM2_ESM.xlsx-Sheet1-Hs_ESC_OCT4_targets_Boyer
Genes (277): AASDH, ABTB2, ACD, ADD3, ALKBH1, AMIGO2, ANKHD1, ANKRD1, ANO8, ARID1B, ARMCX5, ARPC5, ATAD2, ATP6V1D, AUH, B3GALT4, BAG5, BAMBI, BLCAP, BMP7, BUB1B, BUB3, CA2, CA4, CABLES1, CACNA2D2, CAPZA2, CAVIN3, CBY1, CCN2, CDC123, CDC14B, CDC50A, CDC7, CDH1, CDK14, CDK17, CDYL, CHST5, CNTNAP3, COL12A1, COMMD3, COMMD7, CPT1A, CRIPTO, DBR1, DDX31, DHDDS, DHRS3, DKK1, DNAJC9, DPH6, DPPA4, DPYSL2, DPYSL3, DTNA, DUSP12, DUSP6, EIF2S1, ELAVL2, ENPP2, ENTPD1, EOMES, EPHA1, EXOSC9, FBXW11, FEZ1, FGF2, FGFR1, FGFR2, FICD, FOXO1, FRAT2, FUS, FZD10, GADD45G, GAP43, GAS1, GATA6, GJA1, GLDC, GNG10, GNPTAB, GPC3, GPS1, GRHL2, GRID2, GTF3C4, GTPBP1, GTPBP3, H2AJ, HAS2, HESX1, HHEX, HMG20A, HMGB2, HOXB5, ICMT, ID2, IER5L, IFI16, IL1RAPL1, INF2, IRX2, JADE1, JARID2, JOSD1, JPT1, JUND, JUP, KANK1, KAT6A, KATNBL1, KCNMB4, KCNN2, KDM3A, KDR, KIAA1143, KIF15, KIFBP, KLF5, KLF7, KLHL4, KLHL5, LAMA4, LARGE1, LEFTY2, LHPP, LINGO1, LRAT, LRFN3, LRRN1, LSG1, MAGED2, MAN2C1, MAP3K3, MCC, MED11, MED12, MEIS2, MKRN1, MLLT10, MMP2, MRPL13, MSC, MTM1, MYEF2, NAA30, NAALAD2, NANOG, NCBP1, NEBL, NEFL, NEFM, NFE2L3, NPLOC4, NR2F2, NUCKS1, NUDT5, OBI1, OBSL1, OGA, OLFML3, OR11H2, ORC1, OSR1, PAK1, PARD3, PARG, PBDC1, PCLAF, PDCL, PHF8, PHGDH, PIP5K1C, PIPOX, PLAA, PLPP1, PNISR, POLR3G, POU5F1, PPP2R1B, PPP2R3A, PRDM14, PRKRIP1, PRPF31, PRPF38A, PRPS1, PRR11, PSMA3, PTPN2, RAB5A, RAD51C, RAD54B, RASGRF2, RBM22, RDH10, RESF1, REST, RFNG, RIC8B, RIF1, RNF24, ROR1, RPL32, RPS18, RPS3A, SALL1, SET, SFRP1, SFRP2, SFXN1, SGMS1, SKA2, SKIL, SLC44A1, SMG5, SMIM3, SNRPN, SNX5, SORBS1, SOX17, SOX2, SPAG9, SPRED1, SRSF4, SSBP2, STAT3, STMN2, SULF1, SUPT7L, TAF12, TAL1, TALDO1, TBL1XR1, TCF12, TCF20, TCF4, TCF7L1, TFPT, TGIF2, THBS2, TJP3, TLE3, TMEM170A, TNC, TNRC6A, TOP2A, TRA2A, TRIM22, TRIM24, TRIP4, TRPS1, TSC22D1, TSTD2, TXN2, UBE2D3, UBR5, UFM1, URM1, USP44, USP7, VPS52, WDFY3, WDR20, WDR36, WDR70, WEE1, YJU2, ZDHHC6, ZEB2, ZFP36L1, ZHX2, ZIC1, ZIC2, ZIC3, ZKSCAN5

Column: 12672_2024_1562_MOESM2_ESM.xlsx-Sheet1-Hs_ESC_SOX2_targets_Boyer
Genes (716): AAMDC, AASDH, ABCB7, ABCF2, ABHD11, ABLIM1, ABTB2, ACIN1, ACO2, ACOT8, ACOX1, ACTMAP, ACTR1A, ADAR, ADD3, ADGRL1, AGO2, AJUBA, AK3, AKIRIN1, AKIRIN2, AKT1S1, ALCAM, ALDH7A1, ALPL, AMOTL1, ANKHD1, ANKRD1, ANO8, ANP32A, ANP32B, AP2A1, AP3B1, AP5M1, APEX1, APH1A, APP, AQP2, ARF3, ARF4, ARFGEF1, ARHGAP1, ARHGAP11A, ARID1B, ARID4B, ARID5B, ARIH1, ARL4D, ARMC6, ARRDC3, ATAD2, ATF3, ATF4, ATP5PB, AUH, AVEN, B3GALT4, B4GALT6, BAMBI, BCAT1, BCKDHA, BCL9, BCLAF1, BDH2, BMP2, BMP7, BTF3L4, BTG1, BUB1B, BUB3, C12orf60, C14orf119, C1orf174, C1orf21, C1orf54, C20orf96, CA2, CA4, CABLES1, CACHD1, CACNA1A, CACNA2D2, CALM2, CALR, CAPRIN1, CAPZA2, CASP9, CAVIN3, CBX3, CBX5, CBY1, CCDC93, CCN1, CCN2, CCND1, CDC14B, CDC42BPA, CDC45, CDC7, CDH2, CDH3, CDK12, CDK14, CDK16, CDK17, CDK6, CDYL, CEP41, CEP89, CEP95, CER1, CETN3, CFAP20, CFL1, CIAO2A, CISD1, CLIC4, CLN3, CLP1, CNOT8, COA7, COL12A1, COMMD3, COMMD7, COPB1, COPS7A, CPT1A, CREB3L4, CRIM1, CRIPTO, CSNK1E, CTH, CXCL5, CYB5R2, DARS2, DCAF11, DCAKD, DDA1, DDX17, DDX21, DDX39A, DDX5, DGLUCY, DHDDS, DHRS3, DHX38, DIAPH3, DIDO1, DKK1, DNAAF9, DNAJC16, DNAJC2, DNM2, DPAGT1, DPH6, DPP3, DPPA4, DPYSL2, DPYSL3, DSCC1, DTNA, DUSP12, DUSP6, DVL2, E2F3, EAPP, ECPAS, EEF2, EGLN3, EGR3, EIF3F, EIF4G2, ELAVL2, ELP6, EMC9, ENPP2, ENSA, EOMES, EPHA1, EPM2AIP1, ERBB2, ERRFI1, ETHE1, EXOC5, EXOSC5, EXOSC9, EXPH5, FAM124A, FAM168A, FAM76B, FANCC, FANCF, FARSA, FAXDC2, FBXL14, FBXL19, FBXO11, FBXO16, FBXW11, FEM1A, FEZ1, FGF2, FGFR1, FGFR2, FICD, FIP1L1, FOXJ2, FOXN3, FOXO1, FOXP1, FRAT2, FTL, FUS, FXYD5, FZD1, FZD10, FZD2, FZD3, FZD7, G3BP1, GADD45G, GBF1, GDAP1, GET3, GGA1, GGPS1, GJA1, GNA13, GNAI1, GNG10, GNPTAB, GPC6, GRHL2, GRID2, GRK3, GRK6, GSK3A, GSK3B, GSPT2, GTPBP3, GUCD1, GXYLT1, H2AC18, H2AC25, H2AJ, H2AX, H3-3B, H4C3, HAS2, HBP1, HDAC2, HDAC9, HECTD2, HELLS, HEPH, HESX1, HEXIM2, HHEX, HIF1AN, HIKESHI, HLTF, HMBOX1, HMG20A, HMOX1, HNRNPA1, HNRNPA2B1, HNRNPC, HNRNPK, HNRNPL, HNRNPUL1, HSD17B12, HSP90AB1, HSP90B1, HSPA13, HUWE1, ICMT, ID1, IDH3G, IER5L, IFI16, IGF2BP3, IGFBP2, IK, ILF2, ILF3, ING4, INHBA, INO80C, IRX2, IWS1, JADE1, JARID2, JPT1, JUP, KANK1, KAT6A, KATNBL1, KCNMB4, KCNN2, KDM3A, KDR, KIAA0319L, KIAA1143, KIF11, KIF15, KIF20B, KIF26A, KIF2C, KIFBP, KLF5, KLHL5, KNTC1, KPNA3, LAMA4, LAMTOR2, LARGE1, LARP7, LASP1, LEFTY1, LEFTY2, LHPP, LINGO1, LOXL2, LRAT, LRFN3, LRP2, LRRN1, LSG1, LSM3, LSM4, LYPD1, MAGED2, MAN2C1, MAP3K11, MAP3K12, MAPRE2, MAST1, MAT2B, MCTS1, MDC1, MED12, MED17, MED25, MEX3C, MINDY2, MKKS, MLH1, MLLT10, MOBP, MORF4L1, MORF4L2, MOSPD3, MPND, MRPL15, MRPL43, MRPL47, MRPS11, MRPS18B, MRPS23, MRPS27, MRPS31, MSC, MSL3, MTF2, MTM1, MTSS1, MUS81, MYNN, MYO9A, NAA30, NAA38, NAALAD2, NANOG, NBR1, NCBP1, NCDN, NDUFA11, NDUFA2, NDUFB5, NDUFB8, NEBL, NEDD4L, NEMF, NFE2L3, NIP7, NIT1, NKIRAS1, NKTR, NME7, NMU, NOC3L, NOL6, NOTCH1, NSD3, NSUN3, NUCKS1, NUDT4, NUFIP2, NUP160, NUSAP1, OARD1, OAZ2, OBI1, OBSL1, ODF2L, OGA, OGT, OIP5, OLFML3, ORC1, ORC6, OSBPL1A, OSGEP, OXA1L, PAK1, PARG, PAXBP1, PCBP1, PCF11, PCNX3, PCSK5, PDCL, PDPN, PER2, PGAP3, PGM2L1, PHAX, PHF23, PHF8, PIF1, PIH1D1, PIK3R3, PIN4, PIP4P1, PIP5K1C, PIPOX, PITX2, PLEKHA3, PLEKHG3, PLIN2, PLPP1, PLPP5, PNISR, PNMA1, POLDIP3, POLE3, POLR3E, POLR3G, POU2F1, POU5F1, PPM1B, PPP1R10, PPP1R11, PPP1R15A, PPP1R2, PPP2R1A, PPP2R1B, PPP2R3A, PPP2R3C, PPP2R5C, PRCC, PRDM14, PRDX1, PRKAR1A, PRKRIP1, PRNP, PRORP, PRPF19, PRPF38A, PRPSAP1, PRR11, PRSS8, PSEN2, PSMB1, PSMC2, PSMG2, PTN, PTPN2, PTPN3, PUM1, PWP1, RAB15, RAB17, RAB25, RAB3GAP2, RAB4B, RAB5A, RAD23A, RAD54B, RANBP10, RASA1, RASGRF2, RASL11B, RBBP9, RBM22, RBM23, RBM39, RBPMS, RCOR3, RDH10, RDH11, RESF1, REST, RETREG3, RFX1, RGS10, RIC8B, RIF1, RIPK1, RMI1, RNF14, RNF24, RNF31, ROR1, RPL15, RPL30, RPL36A, RPL7, RPL9, RPLP1, RPS18, RPS26, RPS29, RPS3A, RRN3, RRS1, RSF1, RSRC2, RTN2, SALL1, SAP30, SASH1, SAT1, SAV1, SC5D, SCAF1, SCAF4, SCG3, SCNM1, SCNN1A, SDCCAG8, SDE2, SDHD, SEMA6A, SENP2, SERPINA1, SET, SF3B5, SFPQ, SFRP1, SFRP2, SFXN1, SGK3, SGMS1, SGTA, SH3GL3, SINHCAF, SKA2, SKIL, SLC38A2, SLC39A1, SLC3A2, SLC44A1, SLC7A11, SLC7A5, SMAD3, SMG7, SMIM3, SNAPC1, SNAPC3, SNRPA, SNRPD3, SNRPN, SNX1, SORT1, SOX2, SP2, SPAG9, SPCS2, SPIRE1, SPRED1, SRSF4, SRSF7, SSBP3, SSR4, ST3GAL2, STAP2, STAT3, STC1, STXBP2, SUFU, SUGP2, SULF1, SUSD6, TAF12, TAF15, TAL1, TALDO1, TARBP2, TBC1D10B, TBC1D17, TBL1XR1, TBP, TCAF1, TCF20, TCF7L1, TCF7L2, TDRP, TEAD2, TGIF2, THBS2, THOP1, TIA1, TIAL1, TIMM8B, TIMM9, TIMP4, TIPIN, TJP3, TLE1, TLE2, TLE3, TMEM108, TMEM109, TMEM123, TMEM160, TMEM170A, TMEM245, TMEM63A, TMSB10, TNC, TNFAIP2, TNRC6A, TOP2A, TPM3, TRA2A, TRIM16, TRIM22, TRIM24, TRIR, TRIT1, TRPC4AP, TSC22D1, TSLIG3A, TSTD2, TTF2, TUBB, TUBG1, TXNDC12, TXNRD1, UBALD2, UBC, UBE2C, UBE2D3, UBE2T, UBE2W, UBP1, UBQLN4, UBR1, UBR5, UFD1, UFM1, UGT8, UIMC1, UQCR10, URM1, USO1, USP25, USP44, USP49, USP7, VASH2, VASP, VAT1, VCAN, VCPKMT, VIM, VPS35, VPS52, VRTN, VWA5A, WBP11, WDFY2, WDR36, WDR77, WDR81, XAB2, XRRA1, YJU2, ZC4H2, ZCCHC14, ZCCHC3, ZCRB1, ZEB2, ZFP36L1, ZFYVE19, ZIC1, ZIC2, ZIC3, ZIK1, ZNF140, ZNF217, ZNF281, ZNF286A, ZNF300, ZNF331, ZNF335, ZNF428, ZNF516, ZNF646, ZNF664, ZNF668, ZNF677, ZNF701, ZNF770, ZSCAN2

Column: 12672_2024_1562_MOESM2_ESM.xlsx-Sheet1-Hs_ESC_Chia
Genes (469): AADACL2, ABCG8, ABTB1, ACADS, ACBD3, ACSS1, ACTA1, ACTL6B, ACTR1B, ACTR6, ADA, ADAM28, ADAM7, ADAMTS1, ADAMTSL1, ADIPOR1, AGPS, AHCTF1, AIPL1, ALDH1L2, ALDH5A1, ALKBH8, ANGPT4, ANGPTL6, ANKRD1, ANKRD31, ANXA4, APC, APLF, APLP2, ARFIP2, ARHGAP40, ARID4B, ARL4C, ARL5C, ASAP1, ASTN2, ATOH8, ATP1A3, BAIAP2L1, BCL6B, BDP1, BEST1, BICRA, BLM, BPNT2, C22orf15, C2orf69, C6orf163, CA9, CAMP, CAPN2, CASP2, CCDC184, CCDC33, CCDC60, CCDC74A, CCDC74B, CCL2, CCNK, CCT7, CD34, CD59, CDC37L1, CDC42, CDH18, CDH19, CDH23, CDK12, CDX2, CENPA, CENPQ, CERCAM, CFAP47, CGGBP1, CHCHD10, CHRDL1, CHRNE, CHST1, CIMAP1C, CLASP1, CLCN1, CLPP, CLRN3, CLTA, CLTB, CNOT1, COL11A1, COL4A4, COPS2, COPS4, CORT, COX6A2, COXFA4L2, CPSF3, CPT2, CRACR2B, CREBL2, CRLF1, CSTB, CTDP1, CTNNA3, CTNNBIP1, CTSE, CYBA, CYP11B2, CYP21A2, DARS1, DBX2, DCTN2, DDIT3, DEFB126, DENND10, DERL2, DFFA, DLGAP1, DNAAF19, DNAH8, DNAI7, DNAJC10, DOC2A, DRG2, E4F1, ECE2, ECHDC1, EDF1, EIF2B1, EIF2B2, EIF2B3, EIF2B4, EIF2S2, EMP3, EMX1, ENPP7, ENTPD1, EP300, ETF1, ETFDH, EYA3, FAM114A1, FAM120B, FAM174C, FBXL6, FBXW2, FGL1, FIBIN, FIG4, FOXJ3, FTL, FTSJ1, FUBP1, FXYD3, FXYD7, GAB3, GABRP, GAD2, GALNT18, GBE1, GBP2, GC, GFER, GJA8, GJB1, GK5, GLO1, GLRB, GLUD1, GPANK1, GPR119, GPS1, GRK2, GSPT1, GSTP1, GSTT2, GTF2H3, GUCY1A1, GUSB, GYPC, GYS1, H1-10, H3C2, H4C12, H4C7, HADHA, HCFC1, HDX, HELZ, HEMK1, HES6, HINT1, HIVEP3, HMCN2, HMOX2, HNRNPD, HNRNPU, HS3ST3B1, HSPB7, IBSP, ICA1, IGFBP6, IL38, IMPG2, INAVA, INCA1, INO80E, ISL1, ITPKA, ITSN2, KATNBL1, KCTD18, KDM4B, KDM5C, KEAP1, KIF19, KIF7, KIR3DL1, KIRREL2, KLC3, KLK5, KLRG1, KLRG2, KPNA5, KREMEN1, KRT39, KRTAP22-1, LARS1, LCE1E, LDB2, LIF, LMO1, LPAR2, LPAR5, LTA4H, LUC7L3, LVRN, LY6D, MAGEB4, MAGEB5, MAGEH1, MAGT1, MALL, MAP2K7, MAP3K1, MASP1, MBOAT1, MBTD1, MCRS1, MED12, MED13, MED13L, MED14, MED17, MED19, MED24, MED28, METTL26, MMP15, MMP24, MOCS1, MR1, MRPL51, MRPL58, MS4A2, MS4A6E, MVP, MYBPC2, MYBPHL, MYO6, NALCN, NBEAL1, NBPF15, NCBP1, NDUFV1, NELL2, NEUROD2, NFKB1, NFRKB, NHLRC1, NMUR2, NPEPL1, NRROS, NRSN1, NT5DC1, NUDT8, NUP107, NXF1, ODF2, OLFM1, OMD, OPN1SW, OR1D2, OR2H1, OR5K4, OR7D4, OXA1L, P2RX2, P2RY11, P2RY12, PARP3, PCDHA1, PCF11, PDE2A, PDZD11, PHB1, PHB2, PIM2, PITX1, PITX3, PKLR, PKP1, PLCL1, PLIN2, PLPP6, PLPPR2, PLS3, PNPO, PODNL1, POLH, POLR2E, POU5F1, PPOX, PPP1R15B, PPP2R3A, PRDM13, PRDM14, PRDM9, PRDX3, PRDX6, PRELP, PRG3, PROP1, PRSS58, PSMD2, PSPH, PSTPIP2, PXN, PXYLP1, RAD17, RAD9B, RALGDS, RAP1GAP, RASEF, RBBP6, RBM10, RBM17, REXO1, RHOA, RICTOR, RIN1, RMDN2, RNF216, RNF40, RRAS, RTL8A, RUFY4, SAMD7, SBSPON, SCGB1A1, SENP6, SERPINB10, SERPINB2, SERTAD2, SETD1B, SF3A1, SF3A3, SFPQ, SFXN3, SH3BP4, SIRAL1, SLC16A3, SLC17A9, SLC25A23, SLC25A42, SLC2A12, SLC2A9, SLC46A3, SLC52A1, SMPD1, SMU1, SNAP23, SOAT2, SON, SOX14, SPEM2, SPI1, SPINK7, SRRM4, SRRT, SRSF3, STK10, STK4, SUB1, SUV39H2, SVIL, SYF2, SYNCRIP, SYTL4, TAAR5, TADA2B, TAF12, TAF2, TAF7, TAFA1, TALDO1, TAS2R45, TAX1BP1, TBC1D10A, TCEAL1, TCL1A, TCP1, TFDP2, TFPT, TIFA, TIGD3, TMED3, TMEM14B, TMEM14C, TMEM204, TMEM94, TOB2, TPD52L1, TPM1, TPR, TRAIP, TRAM2, TRPA1, TSPAN4, TTC23L, TTC39B, TTC4, UBE2V1, UBR5, UBXN8, UFSP1, ULK2, UPP2, VARS1, VWF, WAC, WBP1L, WBP2, WDR53, WDR5B, WDR82, XRCC1, YAP1, YIPF7, YJU2B, YY1, ZC3H18, ZDHHC15, ZDHHC20, ZFP36, ZFP64, ZIC4, ZNF136, ZNF138, ZNF197, ZNF35, ZNF354A, ZNF43, ZNF513, ZNF546, ZNF711, ZNF786, ZNHIT3, ZSCAN10, ZSCAN32, ZSWIM9

Column: 12672_2024_1562_MOESM2_ESM.xlsx-Sheet1-KEGG
Genes (135): ACVR1, ACVR1B, ACVR1C, ACVR2A, ACVR2B, AKT1, AKT2, AKT3, APC, AXIN1, AXIN2, BMI1, BMP2, BMP4, BMPR1A, BMPR1B, BMPR2, CTNNB1, DLX5, DUSP9, DVL1, DVL2, DVL3, ESRRB, ESX1, FGF2, FGFR1, FGFR2, FGFR3, FGFR4, FZD1, FZD10, FZD2, FZD3, FZD4, FZD5, FZD6, FZD7, FZD8, FZD9, GRB2, GSK3B, HAND1, HESX1, HNF1A, HRAS, ID1, ID2, ID3, ID4, IGF1, IGF1R, IL6ST, INHBA, INHBB, INHBC, INHBE, ISL1, JAK1, JAK2, JAK3, JARID2, KAT6A, KLF4, KRAS, LHX5, LIF, LIFR, MAP2K1, MAP2K2, MAPK1, MAPK11, MAPK12, MAPK13, MAPK14, MAPK3, MEIS1, MYC, MYF5, NANOG, NEUROG1, NODAL, NRAS, ONECUT1, OTX1, PAX6, PCGF1, PCGF2, PCGF3, PCGF5, PCGF6, PIK3CA, PIK3CB, PIK3CD, PIK3CG, PIK3R1, PIK3R2, PIK3R3, PIK3R5, POU5F1, POU5F1B, RAF1, REST, RIF1, SETDB1, SKIL, SMAD1, SMAD2, SMAD3, SMAD4, SMAD5, SMAD9, SOX2, STAT3, TBX3, TCF3, WNT1, WNT10A, WNT10B, WNT11, WNT16, WNT2, WNT3, WNT4, WNT5A, WNT5B, WNT6, WNT7A, WNT7B, WNT8A, WNT8B, WNT9A, WNT9B, ZFHX3, ZIC3

Column: 12672_2024_1562_MOESM2_ESM.xlsx-Sheet1-REACTOME
Genes (28): CDX2, CRIPTO, DKK1, EOMES, EPAS1, EPHA1, FGF2, FOXD3, GATA6, GSC, HHEX, HIF3A, KLF4, LIN28A, NANOG, NR5A1, NR6A1, PBX1, POU5F1, PRDM14, SALL4, SMAD2, SMAD4, SOX2, STAT3, TSC22D1, ZIC3, ZSCAN10

Column: 12672_2024_1562_MOESM2_ESM.xlsx-Sheet1-GeneCards
Genes (131): ACTL6A, ACTL6B, ARHGAP45, ARID1A, ARID1B, ATAD3B, ATG7, BATF, BCOR, CCR1, CD34, CDC73, CDCA4, CDCP1, CDK2, CDKN1A, CENPF, CHD1, CHRDL1, CRTAC1, CTR9, CXCR4, CXXC5, DCSTAMP, DGCR8, DLK1, DPF1, DPF3, EIF5A, EIF5A2, EIF5AL1, ELAVL1, ELL3, EPCAM, ERAS, ERF, EZH1, EZH2, FES, FOXO4, GDF3, GNL3, GPM6A, GSK3B, HESX1, HMCES, HMHB1, HMSD, IL11, IL3, JARID2, KDR, KIT, KITLG, KLF4, KMT2E, KRT17, LEO1, LGR4, LGR5, LGR6, LIN28A, MACF1, MELK, METTL14, MGME1, MSI1, MSI2, MST1R, MTF2, MYO1G, NANOS2, NLK, NR0B1, NR2C1, NR2C2, PADI4, PAF1, PCGF2, PDGFRA, PHF10, PHF19, PIK3CA, PIK3CD, PIWIL2, POU5F1, PRDM14, PRMT7, PSCA, PSIP1, PSMD11, PTPRQ, PUM1, PUM2, RNF43, RTF1, RUNX2, SALL4, SKIC8, SMARCA2, SMARCA4, SMARCB1, SMARCC1, SMARCC2, SMARCD1, SMARCD3, SMARCE1, SNAI2, SOX2, SPRED1, SPRED2, SRRT, STK3, STK4, TBX6, TCF7L2, TET1, TMEM18, TMSB4X, TP63, TRIM71, TRNP1, USP36, USP44, WWP2, WWTR1, YLPM1, ZFP42, ZHX3, ZNF281, ZNRF3

Column: 12672_2024_1562_MOESM2_ESM.xlsx-Sheet1-Plurinet
Genes (292): AATF, ACTA1, AIMP2, ANAPC1, ANP32A, ANXA2, ANXA3, APEX1, APOE, ARID3B, ARL4A, ARMC6, ATIC, AURKA, AURKB, BAG6, BAK1, BCCIP, BCL2, BIK, BIRC5, BLM, BRIX1, BUB1B, BYSL, CASP6, CASP9, CCNA2, CCNB1, CCNB2, CCND1, CCNE1, CDA, CDC25C, CDC45, CDC7, CDK7, CDT1, CEBPZ, CENPE, CHAF1A, CHEK1, CHEK2, CKS1B, CKS2, COIL, COPS3, COPS6, CRIPTO, CTBP2, CXADR, DAXX, DAZAP1, DCTPP1, DDX11, DHCR24, DHFR, DIAPH1, DNMT3B, DPPA2, DSCC1, ELAC2, EPPK1, ERBB3, ERCC5, EWSR1, EXO1, EXOSC3, EXOSC7, EXOSC8, EXOSC9, FBL, FBP1, FEN1, FKBP3, FOXO4, FUBP1, FUS, GADD45A, GAR1, GDF9, GEMIN6, GEMIN7, GMNN, GMPS, GNL3, GOT2, GPRIN2, GRB7, GTF2H2, HAUS1, HDAC1, HDAC2, HMGA1, HMGB1, HMMR, HNRNPAB, HNRNPK, HPRT1, HSP90AB1, HSPA14, HSPA2, HSPA8, HSPA9, HSPD1, HSPE1, HSPH1, ITGB3BP, KAT7, KIT, KPNA2, KPNB1, LCK, LRIF1, LSM1, LSM3, LSM4, LSM5, LSM6, LSM7, LUC7L3, MATK, MBD2, MCM10, MCM2, MCM3, MCM4, MCM5, MCM6, MNAT1, MRE11, MRM3, MRPS12, MSH2, MSH3, MSH6, MT1G, MTHFD1, MUTYH, MYB, MYBBP1A, MYBL2, MYC, NACC1, NANOG, NFKBIB, NLE1, NME1, NME2, NOC2L, NOLC1, NOP56, NOP58, NPM1, NPPB, NTAQ1, NTHL1, NUCLEOLIN, NUDT1, NUP153, NUP50, ORC1, ORC2, ORC6, OTX2, PA2G4, PAK1, PAK3, PARP1, PASK, PBX1, PCNA, PCYT1B, PELP1, PFDN6, PFN1, PHB1, PHC1, PHF10, PHGDH, PIAS2, PLPP2, PLSCR1, PMAIP1, PMF1, PNN, POLD1, POLD2, POLG2, POLQ, POLR1C, POLR1D, POP1, POP5, POP7, POU5F1, PPAN, PPID, PPM1B, PRMT5, PRNP, PSIP1, PSMA3, PSMA6, PSMD11, PSME3, PTMA, PTPN6, PXN, RAD51, RAD54L, RAD9A, RASL11B, RBM14, RBPMS, RCHY1, RECQL4, RFC2, RFC3, RFC4, RFC5, RMND5B, RND1, RPA1, RPA2, RPA3, RPP40, RUVBL1, SALL4, SEPHS1, SET, SIGLEC12, SIRT1, SLC19A1, SMARCC1, SMN1, SMNDC1, SNRPA, SNRPB, SNRPC, SNRPD1, SNRPE, SNRPF, SNRPN, SNURF, SOCS1, SP1, SPAG5, SRSF1, SRSF2, SRSF3, SSB, STIP1, STRBP, STX3, STXBP2, STXBP3, SUMO1, SUPT3H, SYNCRIP, TARBP2, TCERG1, TCOF1, TDP2, TIMCC, TK1, TMPO, TMSB4Y, TNFRSF8, TNNI3, TOE1, TP53, TPX2, TRAIP, TRIM28, TRIP13, TUBA3C, U2AF1, UNC119, UNG, VAMP8, VASP, WDR33, WDR77, WEE1, WRAP73, WRN, XRCC5, ZFP42, ZNF165, ZNF281, ZNF593

Column: 12672_2024_1562_MOESM3_ESM.xlsx-Sheet1-Gene
Genes (10): CDH12, CKB, CRLF3, FGF14, GNB2, HIP1R, PKM, PTGDS, RHOB, ST6GALNAC5
